Paper: PMC5601683
Gene lists read by software from the paper's tables and supplementary files (Rummagene). Names were converted to human gene symbols, whatever the organism studied; row order is not kept.

Column: oncotarget-08-58668-s002.docx-0-Supplementary_Table_2_Functions_of_DEGs_accociated_with_growth_and_death
Caption: ORFV infection at 8 h post-infection, except for CDC25B and FOS (Figure 7A and **Supplementary Table 2**)
Genes (35): APAF1 BCL2 CCNE1 CCNE2 CDC25B CDC45 CDC6 CDC7 CDK1 CDK2 FBXO5 FOS LMNB1 MCM2 MCM3 MCM4 MCM5 MCM6 MCM7 ORC1 PARP2 PCNA PKMYT1 PMAIP1 PPM1D RBL1 RRM2 SGO1 SKP2 SMC3 SPDYA SPDYE2 TNFSF10 TP73 TTK

Column: oncotarget-08-58668-s004.docx-0-Supplementary_Table_4_Functions_of_DEGs_accociated_with_immune_response
Caption: response were observed (Figure 7B). The immune function of each gene is listed in **Supplementary Table 4**
Genes (25): AMPH ARRB2 CCL11 CCL8 CGAS CSF3 CXCL10 CXCL11 FOS GUCY1B1 IFIH1 IFNB1 ITGB7 KIT MAP3K8 NCF2 PRKCB PRKCE RIGI TIAM1 TLR3 TNFAIP3 TNFSF10 TNFSF13B ULBP1

Column: oncotarget-08-58668-s003.docx-0-Supplemental_Table_3_Expression_levels_of_genes_associated_with_cell_cycle
Caption: in checkpoint controls that ensure DNA replication is complete prior to initiation of mitosis. **Supplementary Table 3**
Genes (18): BCL2 BRCA1 BRCA2 CCNE1 CDC25B CDC6 CDK1 CDK2 CDK5R1 KNTC1 MCM2 MCM3 MCM4 MCM5 RAD51 RBBP8 RBL1 SKP2
